Paper: PMC4189671
Gene lists read by software from the paper's tables and supplementary files (Rummagene). Names were converted to human gene symbols, whatever the organism studied; row order is not kept.

Column: 12863_2014_Article_102.pdf-3-Genes
Genes (21): ADH1B ADH1A UGT1A10 ADH1C P2RY1 SCN5A KCNH2 DPYD TPMT MTHFR CYP3A5 F5 CYP3A4 AHR ABCB1 HMGCR ADRB2 CYP2J2 NR1I2 P2RY12 PTGS2

Column: 12863_2014_Article_102.pdf-4-KCNH2
Genes (17): CYP2C9 CYP2D6 CYP2A6 SLCO1B1 GSTP1 COMT VDR SLC19A1 CYP2C19 VKORC1 KCNH2 KCNJ11 DRD2 ADRB1 CYP2B6 SULT1A2 SULT1A1

Column: 12863_2014_Article_102.pdf-5-Gene
Genes (26): KCNH2 SCN5A CYP2C19 CYP2B6 MTHFR COMT ADRB1 PTGS2 AHR HMGCR UGT1A10 SLCO1B1 P2RY1 SLC19A1 ADH1C GSTP1 ADH1B ABCB1 CYP2C9 NR1I2 ADH1A DRD2 ADRB2 P2RY12 CYP2A6 CYP3A5

Column: 12863_2014_102_MOESM1_ESM.doc-0-Additional_file_1_PCR_primers_for_the_selected_variants_1; 12863_2014_102_MOESM2_ESM.docx-0-Additional_file_2_Genotype_frequencies_in_Tajiks_compared_with_four_other_populations_1
Genes (38): CYP3A4 CYP2C9 NR1I2 KCNH2 TPMT ADH1C SCN5A KCNJ11 HMGCR DRD2 ABCB1 ADH1B SLCO1B1 ADH1A SULT1A1 VKORC1 CYP2B6 ADRB1 SULT1A2 CYP2A6 AHR GSTP1 ADRB2 P2RY1 VDR DPYD F5 CYP2C19 CYP2D6 CYP3A5 UGT1A10 MTHFR TYMS COMT PTGS2 CYP2J2 P2RY12 SLC19A1
